Paper: PMC7477460
Source: Rummagene, which extracts columns of genes from supplementary tables. Genes are given as human symbols even where the study used another organism, and not in the table's order.

Column: jcav11p5588.nxml--Key_TF
Caption: different sets of CDCA family members (Figure 9C). Given the predictive values of overexpressed NUF**2**  Key regulated transcription factors and miRNA targets of CDCAs (Networkanalyst)MXI1TFAP2CE2F2E2F1SP1NFYATFAP2AMAXEBF1GABPAEGR1Key miRNAhsa-miR-30bhsa-miR-124hsa-miR-30a
Genes (11): E2F1, E2F2, EBF1, EGR1, GABPA, MAX, MXI1, NFYA, SP1, TFAP2A, TFAP2C
